Source: Rummagene, which extracts columns of genes from supplementary tables. Genes are given as human symbols even where the study used another organism, and not in the table's order.

Genes (689): YAP1, PPP6C, RPAIN, NDUFS7, TTC7A, DARS2, PPP1R15B, POLR3B, UBC, EPHA2, PPP2R2A, ARHGEF7, ITGA3, GAB1, STIL, POLR1H, NUCLEOLIN, FPGS, NDUFS8, C3orf38, SNRPD1, BRCA2, PRDM1, FBXO11, NFKB1, TADA2B, MARK2, INTS12, PTPN23, VPS52, PPARG, FECH, EXT2, NFE2L2, SINHCAF, HTT, PIK3CB, TIPRL, TSLIG3B, MICOS10, PET117, NDE1, CENPA, NRAS, TPK1, CYRIB, COA7, RAB6A, COA6, MAP2K2, PTPN1, MYCN, PMM2, VPS54, CHMP4B, RPL22, GSE1, PTPN11, CAB39, CCNT1, ATP5PB, CAD, BCR, FURIN, DPM2, SLC3A2, SCD, TRAPPC4, TGFBRAP1, BCL11B, DDC, CSNK2A1, MLLT1, PGAP2, UQCRFS1, EFR3A, UBE2G2, IL6ST, NXT1, RHOA, KDM5C, TEAD1, SLC5A3, TRIM37, PMVK, CRKL, ZW10, RRAGC, TIPARP, PPA2, ISL1, NDUFC1, UFM1, THAP1, APEX2, SEC23IP, LMNA, DSCC1, VKORC1L1, EEFSEC, RAB35, GATA3, PCNA, LIPT1, ANLN, PTK2, SLC39A7, UBE2K, FASN, IRF4, ALAD, AMBRA1, STRAP, WDR7, DEPDC5, PPA1, FOSL1, SLC38A2, SHOC2, NMNAT1, DPM1, PICALM, UBE2J1, PRELID1, RIC1, GPX4, PPIL1, PFDN1, SCAP, POP7, IRS1, PRORP, NRDC, TXNRD1, HMBS, CDK6, HDAC1, OGDH, MTF1, LDB1, SOD2, CCNE2, E2F3, DET1, NEK1, MECOM, SNUPN, POU2AF1, NUP35, PSENEN, HGS, SLC25A3, MED25, METTL16, SMARCD1, TLE3, HDAC2, TUBA1C, FERMT1, MED16, SGO1, EFTUD2, PCM1, SAR1A, PRKAR1A, DOCK2, IRF2BP2, TSC1, TFAM, TENT4B, SLC31A1, IRS2, PDCD2, CHD1, NDUFC2, DENND4C, FAM50A, PAX8, VPS18, DPAGT1, ZMYND8, MRPL33, PPAT, PEX12, SETDB1, CLTC, GABPB1, GTF2H5, ITGB5, SDHB, PC, DLD, TMX2, GOLT1B, PPCDC, TAF10, CITED2, VCL, RPRD2, EEF2, NCBP2, NDUFB11, NAMPT, ARHGAP29, HNF1A, USP15, NR2C2AP, EIPR1, TFRC, EXT1, ANAPC15, TYMS, TSC2, SSB, MCTS1, RB1, SLC25A28, VCF2, DOT1L, NOC4L, CNIH4, UBIAD1, SPRR4, STEAP3, VPS26A, ADIPOR2, PTPA, ITGB1, TRAF2, SLC12A7, EAF1, BCL2, TNKS, EP300, SCYL1, UQCRC2, FGFR1, CCND2, TRPS1, ZMAT5, GFI1, PPP2R1A, NDC1, CRTC2, ATP6AP2, WWTR1, CDC42, NARS2, ATM, APH1A, SOX17, PELO, IGF1R, SNAP23, DPM3, AP2M1, SETDB2, GRB2, RBM14, DNAJC21, DOCK5, HMGCS1, WNK1, MYB, ATP6V1E1, TUBB4B, SOX10, ZNF592, SLC20A1, TRIM8, NUP37, GMPS, ADSS2, UROD, SLC2A1, TFAP2A, ELOB, ERBB3, PAX3, OST4, KLF6, UNC50, ZEB2, ACLY, UBE2M, CDK8, SMU1, SPDEF, COA5, ACTB, ZEB1, HSPA8, COMMD3, UBE2Q1, AP2S1, EFNB1, KMT2A, RUNX1, RASA1, ACSL4, NHLRC2, ORC6, RELB, YJU2, RPS3, GFPT1, ASPNAT, ATP6V1A, ATIC, DUT, IKZF1, TRPM7, SLC39A1, RPS27L, ZNF407, IQGAP1, GGNBP2, ATP6AP1, C19orf25, METAP2, SH3GL1, DYNC1LI2, CBFB, RNF31, EGFR, RAN, TCF7L2, PHC2, SBDS, VMA21, CARM1, IPO9, GCLC, GNAI3, TP53BP1, UFSP2, PPM1G, ACTL6A, JUN, SLC25A19, CRK, CMIP, NRP1, CEPT1, DDIT4, SKP2, GOLGA7, CTBP1, AKIRIN2, KIF2A, SUPT20H, PEA15, GMPPB, BIRC2, SUZ12, PIK3CD, COX17, CFL1, TRIO, PGM3, ATP6V1G1, IKBKB, SLC7A5, WSB1, ZFP36L1, TLK2, BRAT1, CKS1B, PEX26, STMN1, SURF4, APC, SLC4A7, SEPHS2, ROCK2, SLC25A37, CHUK, MAPK14, PAICS, CSDE1, ZNF830, PIK3CA, FCHO2, MTPAP, HAND2, MED1, STX4, MAP2K1, MEF2C, COX6A1, IMPDH2, UBE3D, MED12, NDUFAF4, CCDC51, UQCR10, PTAR1, HSPA13, PGD, PREX1, CYB5R4, TADA3, RABIF, NCKAP1, DHODH, ARHGAP45, MED24, TFIP11, CFLAR, CHEK2, PABPN1, HMGCR, FLI1, SMAD7, BRD2, TAPT1, MAD2L1BP, PIK3R1, PSMD14, DNM2, JTB, SLC7A1, NELFB, UGCG, GART, PARD3, MYC, DHX9, RAC1, IKZF3, KRAS, SPI1, VPS25, USP32, STK11, RORC, UBL5, RFK, SNRPA1, ATP2C1, PARD6B, SEPSECS, TP53, MRPS11, ARID2, RRAS2, SRF, YRDC, BIRC6, TSG101, SERINC5, CDH2, GMNN, NDUFAF7, ANKRD49, RPL37, VASP, VRK1, HYCC2, DNAJC13, MITF, GLS, RAB10, ELOA, INPPL1, CLPB, HACE1, VPS4B, DCLRE1B, SYS1, KNTC1, DHRSX, EIF4A1, RBL1, THAP11, KLF5, FRS2, LIAS, RPL9, MASTL, SRM, TAOK1, KCNK13, INPP5K, MRPL57, GNB1L, FERMT2, VBP1, TM9SF3, IPMK, HNF1B, DUSP4, EGLN1, NUP42, PRKCI, DDX5, LDLRAP1, RPP25L, MARS2, CTDNEP1, MDM2, IPO5, TP63, CTTN, IDH3A, TCF3, FADD, SMARCA2, MAPK1, ITPK1, CDAN1, MED19, MYBL2, WRN, EMC6, STAG2, FIG4, ATP6V0E1, UMPS, RRM2, MCL1, DDX3X, NANS, CCND1, PLAGL2, FBXO7, AURKB, UBAP1, TEAD3, CCND3, SLC35B2, MON2, AHCYL1, PPM1D, ZFP36L2, WDR89, OSBPL9, MRPL15, MYLIP, HERPUD1, SOX9, CRTC3, RCOR1, SDHA, PEDS1, CUL2, FLII, CCNE1, SMARCAL1, GNPNAT1, NDUFB6, MBNL1, GNG5, CERT1, EXO1, LCMT1, NDUFAF1, SOX4, BCAS2, MYRF, AP1M1, PSMB7, ICE2, HNRNPH1, SRRM2, ATP1B3, KDM8, MMS19, STXBP3, PDE12, SGF29, UBE3A, NCOA6, COX14, FOXA1, CYC1, FDX1, SF3A1, EIF3H, MTHFD1, TFAP2C, RAF1, EED, SERPINB6, GGPS1, EIF3E, ACOX1, MYO10, FIS1, NDUFB2, SLC16A1, IGF2BP1, LMO2, MVK, TERF1, NDUFB3, HEATR3, TFAP2B, PSTK, SIK3, ATP1A1, CAPRIN1, CREBBP, SYVN1, DDX39B, HNF4A, MAT2A, DMAC1, ITGAV, SEPHS1, SLC33A1, PDCD5, GNB2, PSMB6, ADSL, PSMD7, VHL, NFATC2, PIM2, CDK2, GRK2, IRF2, ARID1B, RRM1, PDGFRB, DTYMK, HCFC1, NDUFB10, AMD1, PSMG2, CDIN1, CDX2, WDR48, TMED10, GRHL2, MARCHF5, SETD5, CHEK1, NDUFV2, PHLDA2, VPS41, LDHA, MED23, TIMM17A, ACO2, DMXL1, DHX29, RPS6, AK6, HSD17B10, PTEN, PRKAA1, KEAP1, MTG1, STT3A, SOS1, FBXW11, UXS1, CTPS1, ERBB2, BRAF, CTNNBL1, RAB1A, CTNNB1, KCNK5, CDK4, PTPN12, MYH9, PSMB5, LIN28B, RING1, TARS2, USP8, SP1, LARS2, CDKN1A, PSMA6, ZBTB1, NUDT21, SCAF8, UBE2Z, IPPK, SUPT7L, EDF1, CYLD, CHP1, PFAS, WASF2, RXRA
Column: mmc12.xlsx-Sheet1-Profile
Caption: UNCOVER reported 860 sets of cancer-type features and/or mutations compared to 227 for SuperDendrix (**Table S11**)  Table S11. Mutation and/or cancer-type associations identified by UNCOVER, Related to STAR Methods

Genes (226): HNF4A, SOX9, SNAI2, POP7, REXO2, MITF, BATF3, B3GALT6, GET4, TP63, KIRREL1, MAD2L1BP, SMARCB1, SOX10, ISL1, NXT1, FANCI, ITGB1, GART, DTYMK, AP1M1, PCYT1A, UBE3D, BCL2L1, TLK2, KIF2C, FANCG, LIAS, GAB1, EGLN1, PPCDC, EXT1, PTPN11, ERBB3, ITPK1, NFE2L1, ZEB2, POLE4, LIN28B, MEF2C, RELB, JTB, ZER1, SLC25A37, GTSE1, POU2AF1, SCAP, PARD6B, FRS2, TFAP2C, SLC25A28, SPTSSA, FOXA1, ARHGEF7, MYOD1, CDIN1, PGM3, RFK, SPDEF, PIK3CA, OSBPL9, NEK1, STAMBP, LMNA, DHODH, VCL, SMAD7, KIF18B, STXBP3, VPS4A, TYMS, CERT1, ITGB5, TTC7A, SLC35B2, FERMT2, STEAP3, TCF7L2, TFAP2A, FLVCR1, DUSP4, PAX8, ARHGAP29, PSMB5, GRK2, COG6, ARF1, ARMC5, SPI1, CCDC51, TFAP2B, TIMM17A, LMO2, NDE1, CMIP, KCNK13, DMXL1, FDFT1, XPR1, SLC5A3, C3orf38, WDR89, KIDINS220, PAX3, IRS2, ADSS2, PRKAR1A, PTK2, BCL2, GATA3, EAF1, TPK1, FPGS, PPARG, ALDH18A1, MDM2, FLI1, MYCN, IRF4, NAMPT, GRB2, PTDSS1, ERBB2, FIS1, KLF5, IDH3A, MARCHF5, PPP2R1A, LPAR1, NRDC, DYNC1LI2, FERMT1, IGF1R, MPI, UBE3A, ITGAV, PEDS1, DNAJC21, UBE2G2, IGF2BP1, CCNE1, CDK6, ICE2, CHEK2, TRIO, PPM1D, TSC1, FURIN, CFLAR, CCND2, TCF3, DUX4, CAD, ACSL4, TP53, GPX4, ARF4, THAP1, MAP4K4, INPP5K, RAB6A, PARD3, CDH2, PRKCI, DDC, ATP1A1, CDK4, AHCYL1, MAN1A2, IKZF1, SLC20A1, RPP25L, CCND1, MDM4, YRDC, JUN, SNAP23, IRS1, ATP1B3, LDB1, FOSL1, RAB10, GFPT1, KIF15, DENND4C, RXRA, SOS1, UMPS, MCL1, HSPA13, SLC7A1, CDKN1A, MECOM, TUBB4B, IPPK, ITGA3, HSD17B12, FBXO7, SLC30A9, CCND3, FGFR1, PIM2, PPAT, SLC38A2, SMARCAL1, TRAPPC13, HTRA2, DPM2, FCHO2, STAG1, AMBRA1, ATP6V0E1, DDX3X, CHMP4B, HNF1B, MYB, EFR3A, CCNL1, MTF1, NMNAT1, DNM2, MTHFD1, EGFR, EXT2, GRHL2, GCLC
Column: mmc7.xlsx-Sheet1-Profile
Caption: differential dependencies that are significantly associated (FDR ≤ 0.2) with mutations and/or cancer types (**Table S6**)  Table S6. Associations between differential dependencies and sets of cancer types and/or mutations identified by SuperDendrix, Related to Figures 5, 6, and 7Same format as Table S4

Genes (235): EXT1, DDX39B, DENND4C, RNF31, SURF2, CCND1, MITF, MDM2, MYBL2, CFLAR, PPM1G, MAP2K2, BCL2, TOP1, ZEB2, SLC35B2, RPL22, LMO2, SCO2, VRK1, HDAC2, PEA15, TUBG1, SNRPA1, EED, VPS52, MAPK14, FDX1, RPP25L, PEX26, MON2, BRAF, XPO7, NDUFC2, MED16, E2F3, CDK6, DOCK5, SDHB, RARS2, TP53, COA7, NRAS, AGPAT2, PLEKHA1, DEPDC5, C19orf25, TRIO, WNK1, SKP2, INTS12, MDM4, RAF1, DSCC1, ASPNAT, SMARCA2, SOX10, WDR7, DDC, OGDH, NDUFB3, ZW10, HERPUD1, HEATR1, MYB, PGS1, RPL9, SURF4, UXS1, TP53BP1, SMARCAL1, RRAS2, CHEK2, TIPARP, TSC1, ADSL, CTNNB1, RBL1, RPRD2, KLF6, NDUFB6, PELO, BRAP, HRAS, TAPT1, PCF11, NFE2L2, SAR1A, MCL1, SLC25A28, UROD, VHL, PPP4R2, VPS18, DDX3X, NDUFC1, UBE3A, TRIR, RABIF, MAP3K2, UBE2D3, CKS1B, IMPDH2, TARS2, PAFAH1B2, PIAS4, NUCLEOLIN, ARID1B, KNTC1, CYC1, FERMT2, NDUFAF4, NDUFS7, SLC16A1, COA5, FERMT1, WDR89, C3orf38, YARS2, MYH9, NDUFA8, EIPR1, COX14, TNKS, ITGA3, TCF3, TIPRL, RING1, TSC2, KCNK13, FRS2, SHROOM3, RPS27L, UBE2K, FGFR1, TWNK, VPS54, ACLY, PAX8, DARS2, TRAPPC13, LARS2, GMPS, IGF1R, GOLGA7, UGCG, PCGF1, PRDM1, KIF18B, STT3A, PTPA, HNF1B, GMNN, UQCC1, PTPN12, UBIAD1, SLC33A1, MTHFR, MYLIP, RAD51, MRPL33, POU2AF1, UBE2M, CRTC2, CENPA, WRN, IRS2, DUSP4, PIK3R1, PIK3CB, METTL14, PTEN, USP28, TXNRD1, ATM, HSD17B10, RPS3, MYO10, COX6A1, COX17, USP32, ACOX1, AFDN, MVK, ERBB3, AMD1, CEP192, NARS2, RAB1A, CHMP4B, IRS1, UQCRC2, PSTK, SRF, TSLIG3B, MLLT1, UQCC3, MAPK1, PTPN11, HDAC1, PPP2R2A, THAP11, CENPO, FLII, MAP2K1, PDE12, ATP6V1E1, GRB2, KRAS, VASP, NDUFAF1, KCNK5, SOX9, CYP24A1, EXO1, CDKN1A, USP1, SOS1, CYB5R4, APC, TCF7L2, AMBRA1, INPPL1, DCLRE1B, SEPHS1, EXT2, SUZ12, TFAM, PIK3CA, EP300, HAPSTR1, NDUFB10, PRORP, SHOC2, USP38
Column: mmc11.xlsx-Sheet1-Profile
Caption: 248 sets of mutations containing a total of 744 mutations with significant association (p≤0.001, **Table S10**)  Table S10. Mutation associations identified by UNCOVER, Related to STAR Methods

Genes (127): IKBKG, HNF4A, TCF7L2, FANCG, FERMT1, ZNF511, MITF, CFLAR, ITPA, MEF2C, MAP2K1, IRF8, EBF1, KRAS, EGFR, SAR1A, SLC5A3, MAD2L1BP, CHMP4B, TDP2, IGF1R, PAX5, SHOC2, STX4, GET4, IRF4, CEPT1, CDKN1A, SPTSSA, SLC33A1, RAB18, SLC1A5, SOX9, PPP1CC, FDFT1, NFE2L2, GRB2, ZEB2, POU2AF1, RAF1, JTB, SOX10, PEA15, TFAP2C, PTK2, BRAF, CCND1, RFK, STAMBP, ELMO2, DUSP4, STAG1, HRAS, ACSL3, CDK6, PARD6B, EGLN1, TP63, MCL1, TAPT1, IKZF1, FERMT2, SOCS3, PAX8, MYCN, ISL1, TCF3, WRAP73, INPP5K, SOX2, TP53, TKT, ARHGAP1, CYB561A3, OXSR1, FOSL1, HNF1B, CERT1, E2F3, ARID1B, UGCG, RAB6A, LMO2, CDH2, RAB10, MDM2, EFR3A, PIK3CA, UBE2N, TFAP2A, BCL2, WRN, MAP3K7, NDUFV2, PRKCI, PTPN11, NAA10, PDE12, ARHGEF7, SNAP23, NRAS, SMARCA2, DNAJC13, PRDX1, SLC38A2, FURIN, MAPK1, FASN, CTNNB1, CCNL1, VPS4B, KCNK5, KIF18B, UBIAD1, MEF2B, PARD3, SLC20A1, GRSF1, GNPNAT1, DYNC1LI1, SURF4, TRAPPC13, WDR1, TNFAIP3, CCND3, IDH3A, DOCK5
Column: mmc5.xlsx-Sheet1-Profile
Caption: that are significantly associated (FDR ≤ 0.2) with 127 differential dependencies (Figure 2A and **Table S4**)  Table S4. Associations between differential dependencies and sets of mutations identified by SuperDendrix, Related to Figures 2, 3, and 4We rank results by FDR and the absolute value of SuperDendrix weight, W(M)

Paper: PMC8979493
